Paper: PMC13529475
Gene lists read by software from the paper's tables and supplementary files (Rummagene). Names were converted to human gene symbols, whatever the organism studied; row order is not kept.

Column: v1.xml-Table_6-Time_point
Genes (5): CD1A, HR, SGSM3, SLC25A5, CD4
